Paper: PMC9465335
Source: Rummagene, which extracts columns of genes from supplementary tables. Genes are given as human symbols even where the study used another organism, and not in the table's order.

Column: fimmu-13-976289.nxml--HLA_class_Ib
Caption: invading the decidua and participating in the vascular remodeling of uterine spiral artery ( **Table 1**)  The recent studies of HLA class Ib in Reproductive immunologyHLA-GILT2ILT4CD94/NKG2ACD8+ T cellCD8CD4+ Treg cell——MDSCsHLA-EHLA-FLIR1,LIR2KIR3DS1
Genes (8): CD4 CD8A HLA-E HLA-F HLA-G KIR3DS1 LILRB1 LILRB2
